Paper: PMC9351687
Gene lists read by software from the paper's tables and supplementary files (Rummagene). Names were converted to human gene symbols, whatever the organism studied; row order is not kept.

Column: pharmaceuticals-15-00826.nxml--Primer
Caption: total of 40 cycles were performed. The primers used for qRT-PCR are listed in **Table 1**  The primers applied in qRT-PCR assayCatalaseGPxSODBcl-2β-CateninMMP-2MMP-7MMP-9IL-6IL-1βTNF-αGAPDH
Genes (7): BCL2, GAPDH, IL6, MMP2, MMP7, MMP9, SOD1
